Paper: PMC8683752
Gene lists read by software from the paper's tables and supplementary files (Rummagene). Names were converted to human gene symbols, whatever the organism studied; row order is not kept.

Column: mmc3.xlsx-Joint_Young_vs_Old-Unnamed_5
Caption: Multimedia component 3
Genes (254): ABCD1 ACSL1 ADAMTS5 AGTR1 ANKRD49 ARGLU1 ARHGAP17 ARL1 ARL8B ASPA ATP11C ATP1A1 ATP6V1E2 B4GALT4 BCL2L12 BCL7A BICC1 BLOC1S3 BMPER BMPR1A BUD13 C10orf88 C1R C3orf38 CALCRL CAPN1 CASP3 CCDC175 CCNH CCT6A CD14 CD38 CD40LG CDH11 CDH7 CDPF1 CELF2 CERS5 CES1 CFL2 CHMP1B CISD3 CLDN11 CLTC CMTM6 CNPPD1 CNR2 COL2A1 CORO2A COX4I1 CPLX2 CRYBG3 CSNK2A2 CUL3 CXCL12 DDAH1 DDX1 DIPK1A DMXL2 DNPEP DOK4 DYNLL1 EDDM3B EGR2 EID1 ELAVL4 EPB41L2 ERBB3 ETS1 FABP4 FBXO45 FCHO2 FGF9 FMN1 FN3KRP FOXN2 GABARAPL2 GADD45B GDF9 GLI3 GNG5 GNPNAT1 GPX8 GRPR GSTZ1 GXYLT1 H2AZ1 H4C9 HDAC4 HECTD2 HIPK3 HNRNPC HS3ST1 HSD17B11 IGFBP4 IGFBP5 IL10RB INIP INPPL1 IPO7 JTB KAT2B KATNBL1 KCNB2 KCND3 KLF9 KLHL5 KPNA1 LAMP2 LEP LGMN LIMA1 LIPA LMLN LRAT LRP1 LRP4 LRRK2 LTA4H MAMDC2 MAN1A1 MBLAC2 MED1 MED13 MMD MOB1A MRPL43 MRPS10 MT-ND4L MT-ND5 MTFR1L MTHFS MTX2 NACC2 NADK2 NCBP2 NCOA7 NDUFA12 NEU1 NFE2L2 NFIB NGF NID2 NOG NPL NPR3 NRARP NT5C1A OSBPL1A OSTN P2RY14 P4HA1 PDCD4 PDRG1 PFN2 PGCKA1 PHKB PIGK POLB POLR3G POLR3GL POU3F2 PPP2CA PPP2R2D PPTC7 PRDM1 PRKAB2 PRKCE PRKD3 PRPF18 PRPSAP1 PSMA4 PSMD8 PTEN PTGIR RAB22A RAB5C RAN RARB RBM41 RCN2 RCOR1 RGS10 RHOC RHOU RLIM RNF146 RNF170 RNF19A RTN3 RTN4 SEL1L SELENOS SEPTIN2 SINHCAF SLC16A4 SLC22A4 SLC25A3 SLC30A4 SLC35A1 SLC35E3 SMAD3 SMC6 SNX2 SOCS6 SORBS1 SOX6 SPOCK1 SPTLC1 SRPK3 STC1 STK3 STX17 SUCLA2 SUSD3 TCP11L2 TFRC TGFA TIMCC TIMM17A TIMM23 TJAP1 TMEFF1 TMEM154 TMEM273 TMEM47 TNF TNFAIP8 TP53BP2 TRIP13 TRPS1 TRUB1 TSPAN12 TTK TVP23B UBE2N UBE2Q2 UBE2V1 UBE2V2 UFM1 USP25 USP45 VEGFA VEZF1 VPREB1 WNT9A YES1 YOD1 ZEB1 ZEB2 ZNF23 ZNF24 ZNF800 ZNRF2

Column: mmc3.xlsx-Joint_sham_vs_DMM-Unnamed_5
Caption: Multimedia component 3
Genes (160): ABHD17A AKT2 APH1A AR ARF6 BEST2 BLOC1S1 BRCA1 BRK1 BRMS1 BSG C6orf136 CACNG7 CAMP CBX7 CCL5 CCNI CCR3 CD1D CD40 CDK11A CDKN3 CELF2 CFAP298 CFH CHCHD3 CHMP1A CHRAC1 CHUK COL18A1 CXCR4 CYB5B DAND5 DDX20 DIS3L DMAC2 DMBT1 DNAJC12 DTNA DUSP28 EFNB2 EHMT1 ERAP1 FADD FAM219A FCMR FKBP1A GDI1 GDPD2 GPM6B GRIN1 GSTM1 HDAC8 HIRIP3 HOXA3 HOXC6 HSF1 HSPB7 IL10 IL12RB2 IL1R1 IL1RAP IL36B IL36R IMPDH2 INO80D IRAK1 IRAK2 IRF5 ITGA10 KCNJ10 LANCL1 LBP LCOR LGALS3BP LHCGR LTB LTBP3 LTBP4 LTF MAPK11 MAPK13 MAX MBD3 MCPH1 MED16 MED9 MEF2A MEST MEX3B MMP16 MPI MR1 MTRES1 N4BP1 NELFCD NFIX NLGN1 NOL3 NOS2 NOVA1 NTF4 NUBP2 P2RX6 PA2G4 PATZ1 PDGFRA PGLYRP1 PHF20L1 PHKB PLPPR5 PLSCR4 PPM1K PRDX4 PRR5L PRR9 PSMA4 PTAFR PTGDR2 PTGES2 RAB31 RAB35 RADIL RALBP1 RALGAPA1 RHOBTB3 SH3BP4 SLC10A3 SLC1A1 SLC25A24 SLC66A2 SLC7A5 SMARCE1 SMDT1 SPIN1 SRP14 STAT1 SUCLG2 SUPT16H SYT1 TAL1 TEKT1 TGIF1 TIMELESS TLE2 TLR1 TLR4 TLR9 TNNT2 TRAF6 TRIM7 TRIT1 TRMT44 WFIKKN2 ZBTB42 ZDHHC13 ZFAND2A ZNF208 ZNF275 ZNF296

Column: mmc3.xlsx-Joint_Old_vs_DMM-Unnamed_5
Caption: Multimedia component 3
Genes (346): ACO2 ACSL1 ADD1 ADGRA2 ADSS2 AGPAT3 AGTR2 AKAP13 AKAP6 AKT2 ALDH4A1 ALX4 AOPEP APAF1 APCDD1 APLN ARHGAP17 ARHGAP20 ARHGEF4 ARHGEF6 ARL8B ARPC5L AS3MT ASB5 ASNS ASPA ATAD1 ATAT1 ATF2 ATF4 ATG3 ATP11C ATP6V0E2 AUH B4GALT4 B4GAT1 BAG1 BAX BCL11A BLCAP BORA BRSK2 BSG BTBD8 C1QA C6orf62 CA2 CAMK2B CAPZB CASP6 CBFB CBR4 CCM2 CCNG1 CCNH CD276 CD34 CDC25A CDIN1 CDKN1A CDPF1 CENPM CFL2 CHST3 CIDEC CIT CLDN12 CLDN14 CLIC5 CLNS1A CNEP1R1 CNR1 CNTFR COMT COP1 CPNE6 CREB3L1 CSF1 CTBP1 CXCL12 CXCR1 CYCS DAGLA DCAKD DDX47 DEDD2 DESI2 DFFB DLGAP1 DMWD DTNA DVL3 ELN ELOVL5 ENY2 EOMES EPB41L5 EXOC1 FA2H FASTKD3 FBLN5 FBXL17 FBXO28 FBXO32 FBXO40 FEV FGF16 FGF23 FOXJ3 FRA10AC1 GAD2 GBA2 GFRA4 GLRX GMFB GMPR GNB1 GNG12 GPD1 GPX4 GRIN1 GSTZ1 HDAC1 HES1 HEXIM1 HIVEP3 HMGB2 HOXA9 HSD17B8 ID1 IGSF8 IKBKB IL18 IL2RB IL6R IL7R INO80C INTS1 IPO11 ISCA2 JPH2 KCNJ11 KCNV2 KDM8 KIF16B KMT5A KPNB1 KRTAP5-4 LASP1 LDHB LIMS2 LLGL1 LMO1 LRRC20 LRRC8A LTF LY6E LYZ MAP7 MAPKBP1 MAX MBOAT7 MDFIC MDH2 MET METTL13 MID2 MPI MPRIP MRC1 MTA3 MTHFS MTMR1 MYCT1 MYDGF MYH1 MYH4 MYL12B NAA15 NACC2 NAGPA NAP1L3 NAP1L5 NBR1 NCOA2 NCOR2 NDOR1 NDUFA2 NDUFA3 NDUFAF3 NDUFS7 NECTIN1 NEK6 NFATC2 NFATC2IP NFE2L2 NKX2-3 NMB NNAT NOTCH1 NR4A3 NR6A1 NUAK1 NUS1 P2RX1 P2RX6 PAK6 PCSK6 PDE4B PDE7A PDGFB PDK4 PIEZO1 PIM1 PKIA PKP4 PLAG1 PLAU PLEKHB1 PLPP3 PLTP PNO1 PNPLA2 PNPLA7 POFUT2 POMT2 POPDC2 PPIL2 PPP1R3D PROX2 PSMD10 PTEN PTH1R PTPN21 PXK RALYL RCHY1 RCSD1 REEP5 RGMA RGS18 RGS4 RGS8 RIN1 RNF34 RP2 RPL31 RRAS2 S1PR1 SAFB SAFB2 SAR1B SATB1 SCP2 SDHAF2 SEC23A SEC24C SEMA4C SGCA SH3GL1 SIDT2 SIRPA SIRT3 SIX1 SLA SLC13A1 SLC25A4 SLC25A42 SLC30A7 SLC30A9 SLC36A1 SLC37A4 SLC66A2 SLC7A5 SLC9A1 SMAD3 SMAD4 SMAD5 SNX12 SNX5 SPATA24 SRC SRSF6 STARD3NL STC2 STK32B STK40 STX12 SUSD6 SYT4 TARBP2 TAS2R14 TBCB TCF15 TEX30 TFRC TGFBRAP1 THAP11 THAP12 TLE1 TLR8 TMED5 TMED8 TMEM184B TMEM43 TMEM87B TNFAIP1 TNFAIP6 TNK2 TNPO2 TNRC6A TOP1 TPST1 TRAM2 TRIM29 TRIM63 TRMT112 TRPS1 TUBGCP6 UBE2H UQCRFS1 USP53 UTP23 VAMP1 VAT1L VDR VRK3 WBP2 WDR83OS WDTC1 WNT5B WTAP YOD1 YWHAH ZBTB46 ZFAND2B ZFAND5 ZFPM2 ZNF208 ZNF23 ZNF260 ZNF280D ZNF512 ZNF710 ZNF839 ZNF91

Column: mmc3.xlsx-Serum_Young_vs_Old-Unnamed_5
Caption: Multimedia component 3
Genes (650): ABCA1 ABCB1 ABL1 ACBD3 ACE2 ACP1 ACSS1 ACTR1A ACVR1 ACVR1B ACVR2A ADAM17 ADAMTS1 ADAMTS14 ADAMTS15 ADAMTS2 ADAMTS5 ADGRG1 ADORA2B ADPGK ADSS2 AGO2 AGO4 AHNAK AICDA AJUBA AKAP8 AKT1 AKT2 AKT3 AKTIP ALDOA ALOX5 ANAPC16 ANXA1 ANXA11 AP2A1 AP2M1 APAF1 API5 APLN APP AQP4 AR ARHGDIA ARL2 ARPC1B ARPC3 ATAT1 ATF4 ATF6 ATG9A ATP11A ATP1A2 ATP2A2 ATP2B1 ATP6V0A1 ATP6V1F ATRX ATXN1 B3GALT4 BACE1 BACH2 BAK1 BAMBI BAP1 BAX BBC3 BCKDK BCL2 BCL2L11 BCL2L12 BCL6 BCL7A BDNF BMP1 BMP7 BMPR1B BMPR2 BNIP2 BNIP3L BSG C11orf58 CACNA2D1 CADM1 CALU CAMTA1 CAPG CAPRIN1 CASP3 CASP6 CASP8AP2 CAV2 CBFB CBX7 CCN1 CCN2 CCN5 CCND1 CCND3 CCNE2 CCNG1 CCR5 CD276 CD44 CD47 CD53 CDC14B CDC25A CDCA4 CDCP1 CDH11 CDH5 CDIPT CDK13 CDK5RAP1 CDKAL1 CDKN1A CDKN2A CEBPG CES1 CFL2 CHD1 CHMP2A CHORDC1 CIAO2A CLDN12 CLDN18 CLINT1 CLOCK CNOT8 CNOT9 COIL COL1A1 COL1A2 COL3A1 COL4A1 COL4A2 COL5A1 COL5A2 COL5A3 COL8A1 COMMD9 CPAP CPEB4 CPNE3 CREB1 CRIM1 CRKL CRTAP CS CSDE1 CSF1 CTBP2 CTNNB1 CTNNBIP1 CTSC CXCL12 CXCL14 CYP1A1 CYP1B1 DAD1 DDIT3 DDIT4 DDR1 DDX19B DFFA DHX57 DICER1 DIO3 DIPK1A DLL1 DLX5 DMTF1 DNAJB4 DNMT1 DNMT3A DNMT3B DNPEP DOCK7 DRD3 DSP DSTYK DTD1 DTL DUSP1 DUSP12 DUSP2 E2F1 E2F5 E2F6 EFNA3 EFNB1 EGFR EGLN3 EGR2 EIF3J EIF4E EIF4EBP2 EIF4G2 ELMO2 ELMOD2 EOMES EPHA2 ERBB2 ERBB3 ERBB4 ERBIN ERRFI1 ESR1 ETS1 EZH2 F11R F2 FADD FADS2 FAM117B FAM3C FANCD2 FBN1 FBXO28 FBXO32 FBXO33 FBXW11 FBXW7 FGF16 FGF2 FGF7 FGFR1 FGFR3 FGFRL1 FLI1 FLT3 FMR1 FN1 FNDC3B FOS FOXJ3 FOXO1 FUBP1 FUNDC2 FXR2 GALNT1 GAS7 GATA6 GCA GEMIN7 GFPT1 GMFB GNAI2 GNL3L GOLGA5 GPAM GPD1 GPD2 GRB10 GRB2 GSS GTF2H1 GTPBP3 GYS1 HBP1 HDAC1 HDAC4 HECTD2 HES1 HIF1A HIPK3 HJV HK2 HMGA1 HMOX1 HNRNPK HNRNPM HOXA1 HOXA5 HOXA7 HOXA9 HOXB8 HOXC8 HOXD10 HSF2 HSP90B1 HYAL3 ICAM1 ID1 ID2 IDH1 IFI16 IFNG IGF1 IGF1R IGF2R IGFBP3 IGFBP5 IKBKB IKZF1 IKZF4 IL10 IL11 IL1RN IL2RG IL6R INSIG1 IPO4 IRS1 IRS2 ISCU ITCH ITGB3 JAG1 JARID2 JUN KCNH2 KCTD3 KIF5B KIT KITLG KLF13 KLF15 KLF4 KLF5 KMT5A KPNA3 KRAS KRT19 LAMC1 LAMP2 LAMTOR3 LAMTOR5 LIPA LOXL2 LRIG3 LRRC8C MAFB MAN1A1 MAP2K1 MAP2K4 MAP2K7 MAP3K12 MAPK11 MAPK3 MAPK7 MAPRE1 MAT2A MAX MAZ MBNL1 MCL1 MDH2 MDM2 MECP2 MEF2C MEF2D MEOX2 MET MGAT4A MIF MITF MKNK1 MKNK2 MLF1 MMP1 MMP13 MMP14 MMP3 MMP9 MNT MRM1 MRPS24 MRPS33 MTOR MTPN MTRR MYB MYBL2 MYC MYCN MYD88 MYLIP MYO10 MYO5A NAA15 NAPG NASP NCAM1 NCOA3 NELFA NF1 NF2 NFATC1 NFATC2 NFATC2IP NFATC4 NFIA NHERF2 NID1 NID2 NIPAL2 NLK NOTCH1 NOTCH2 NOTCH4 NPR3 NPTX1 NR1I2 NR4A2 NR5A2 NRAS NT5C3A NT5DC1 NT5E NUCB1 NUCLEOLIN NUFIP2 ODC1 OGT OMA1 OSBPL2 OSBPL8 OSMR P3H1 P4HA2 PAFAH1B2 PALM PANX1 PDCD4 PDCD6IP PDGFA PDGFB PDPK1 PEX11B PEX7 PGM1 PGRMC1 PHB1 PHKB PHLDB2 PIK3C2A PIK3R1 PIK3R3 PITX2 PKD2 PKM PLAG1 PLAU PLEC PLOD2 PNN POLD2 POLR2C PON2 PPARA PPARG PPIC PPM1D PPM1F PPP1R7 PPP2R2A PPP3CA PPP3R1 PRDM1 PRDX6 PRIM1 PRKCA PRRC2A PTBP2 PTEN PTGFRN PTGS2 PTK2 PTPN1 PTPN11 PTPN12 PTRH1 PUM2 PURA PWWP2A PXDN PXN RAB11FIP1 RAB1B RAB21 RAB27B RABL6 RAC1 RAD23B RAF1 RAP1A RARS1 RASA1 RB1 RB1CC1 RBL2 RECK RERE RFFL RHOA RHOB RHOT1 ROBO4 RPP38 RPS6KA5 RPS6KB2 RPTOR RTN4 RUNX1 RUNX2 RXRA S100A9 S1PR1 SCD SCYL1 SDHD SEC23A SERBP1 SERPINE2 SGPL1 SH3BP4 SHC1 SHOC2 SHROOM2 SIRT1 SKAP2 SLC12A2 SLC12A4 SLC16A3 SLC25A24 SLC35A1 SLC35A4 SLC38A2 SLC38A5 SLC3A2 SLC4A7 SLC7A1 SLC7A11 SMAD1 SMAD3 SMAD4 SMAD5 SMC1A SMO SMOX SNAP23 SOCS3 SOD2 SOX4 SOX9 SP1 SPARC SPI1 SPRYD4 SPTB SPTLC1 SQSTM1 SRC SRF SRM SRSF10 STAT3 STAT5B STC1 STK3 STRN STX7 SYNE1 SYPL1 SYT4 TAC1 TAGLN TBK1 TBX19 TBX21 TCL1A TET1 TGFB2 TGFB3 TGFBR1 TGFBR2 THBS1 THEM4 THRB TIA1 TIMP3 TLR4 TLR7 TMED10 TMED2 TMED7 TMEM109 TMEM43 TMEM59 TNF TNFAIP2 TNFAIP3 TNRC6A TOR2A TP53 TP63 TPD52L2 TPI1 TPM3 TPPP3 TRIB1 TRIM63 TRIM9 TRMT1 TRMT13 TRPS1 TRPV6 TSPAN8 TUBA1A TUSC2 TWIST1 TXN2 TXNIP TYR TYRP1 UBAP2 UBE2I UBE4A UCP2 UGDH UGP2 UGT2B17 USF2 VCAN VEGFA VIM VPS39 VTI1B WDR37 WDR44 WEE1 WIPF1 WNT1 WNT3A WNT5A WT1 XPO6 YAP1 YIF1B YY1 ZBTB10 ZBTB7A ZEB1 ZEB2 ZFP36L1 ZFPM2 ZYX

Column: mmc3.xlsx-Serum_sham_vs_DMM-Unnamed_5
Caption: Multimedia component 3
Genes (85): ADAMTS14 ADAMTS2 ADRB2 APBB1 ARF6 ARG2 CAMK2D CCND1 CCND2 CDKN1A CNMD COL1A1 COL1A2 COL8A1 COLEC12 COMT CTSK CYP19A1 DCLRE1C DDR1 DRD3 EDN1 EGFR EPHA2 ETS1 FADS2 FASLG FOS FZD6 GJA5 GJC1 GLRX HIF1A HMCN1 HMOX1 HSD11B1 HSPA5 IDE IGF1R IGFBP1 IL10 IL17F IL36B IRS1 ITGB3 KCNJ11 KL KLF4 KRAS MDM4 MYC P4HA2 PAPPA PDGFA PLEC PTAFR PTGS2 RB1 RELA SKIL SLC3A2 SMAD1 SMARCAD1 SNAI1 SP1 SPARC SULF1 SYNE1 TFPI TGFB2 TGFBR1 TGFBR2 TGFBR3 THBS1 THRA TLR4 TNFAIP6 TOB1 TP53 TRAPPC2 VCAN VEGFD VIM WNT1 WNT9A

Column: mmc3.xlsx-Serum_Old_vs_DMM-Unnamed_5
Caption: Multimedia component 3
Genes (690): ABCB1 ABCG2 ACE2 ACP1 ACSS1 ACTR1A ACVR1 ACVR1B ACVR2A ADAM17 ADAMTS1 ADAMTS14 ADAMTS15 ADAMTS2 ADAMTS5 ADAR ADGRG1 ADORA2B ADPGK ADSS2 AGO2 AGO4 AICDA AJUBA AKAP8 AKT1 AKT3 AKTIP ALDOA ALOX5 ANAPC16 ANKIB1 ANXA1 ANXA11 ANXA2 AP2A1 AP3B1 AP3D1 APAF1 APLN APP AQP4 AR ARAF ARCN1 ARF3 ARF4 ARHGAP29 ARHGDIA ARHGEF18 ARID1A ARID2 ARL2 ARPC3 ATAT1 ATF6 ATG9A ATP11A ATP1A2 ATP2A2 ATP6V0A1 ATP6V1B2 ATP6V1F ATRX ATXN1 AXL B3GALT4 BACE1 BACH2 BAK1 BAMBI BAP1 BAX BBC3 BCKDHB BCKDK BCL2 BCL2L11 BCL6 BCL7A BDNF BLCAP BMP7 BMPR1B BMPR2 BNIP2 BNIP3L BRI3BP BSG CACNA2D1 CADM1 CAMTA1 CAPG CAPRIN1 CASP3 CASP6 CASP8AP2 CASP9 CAV2 CBFB CBX7 CCN1 CCN2 CCN5 CCND1 CCND3 CCNE2 CCNG1 CCR5 CD276 CD44 CD47 CD53 CDC14B CDC25A CDCA4 CDCP1 CDH5 CDIPT CDK13 CDK5RAP1 CDK9 CDKAL1 CDKN1A CDKN2A CEBPG CERS2 CFL2 CHD1 CHMP2A CHORDC1 CHST11 CHSY1 CIAO2A CLCN3 CLDN12 CLDN18 CLOCK CNN3 CNOT6 CNOT8 CNOT9 COIL COL1A1 COL1A2 COL3A1 COL4A1 COL4A2 COL5A1 COL5A2 COL5A3 COL8A1 COMMD9 CORO1C CPAP CPEB4 CPNE3 CPOX CREB1 CRIM1 CRKL CRTAP CS CSDE1 CSF1 CSRP1 CTBP2 CTNNB1 CTNNBIP1 CTSC CXCL12 CXCL14 CYP1A1 CYP1B1 DAD1 DDIT3 DDIT4 DDX19B DDX5 DHX15 DHX57 DICER1 DIO3 DIPK1A DKK1 DLL1 DLX5 DMTF1 DNAJB1 DNAJB4 DNMT1 DNMT3A DNMT3B DNPEP DOCK7 DRD3 DSP DSTYK DTD1 DUSP1 DUSP12 DUSP2 E2F1 E2F5 EFNA3 EGFR EGLN3 EGR2 EHMT1 EHMT2 EIF3J EIF4E EIF4G2 ELMO2 ELMOD2 EOMES EPHA2 ERBB2 ERBB3 ERBB4 ERBIN ERRFI1 ESR1 ETS1 EZH2 F2 FADD FADS2 FAM117B FAM3C FANCD2 FBLN2 FBN1 FBXO32 FBXO33 FBXW11 FBXW7 FERMT2 FGF16 FGF2 FGF7 FGFR1 FGFR3 FGFRL1 FLT3 FMR1 FNDC3B FOS FOXJ3 FOXO1 FSTL1 FUNDC2 FXR2 GALNT1 GAS7 GATA6 GCA GCH1 GEMIN7 GFPT1 GJA1 GMFB GNAI2 GNL3L GNPDA2 GNPNAT1 GOLGA5 GOLGA7 GPAM GPD2 GRB10 GRB2 GSS GTF2H1 GTPBP3 GYS1 HACD2 HACD3 HBP1 HDAC1 HDAC4 HECTD2 HES1 HGS HIF1A HIPK3 HJV HK2 HMGA1 HMOX1 HNRNPM HOXA1 HOXA5 HOXA7 HOXB8 HOXC8 HSF2 HSP90B1 HSPB6 HYAL3 ICAM1 ID1 ID2 IDH1 IFI16 IFNG IFT52 IGF1 IGF1R IGF2R IGFBP3 IGFBP5 IKBKB IKZF1 IKZF4 IL10 IL11 IL1B IL1RN IL2RG IL6 IL6R INSIG1 IPO4 IQGAP3 IRS1 IRS2 ISCU ITCH ITGB3 JAG1 JARID2 JUN KCNH2 KCNJ2 KCTD3 KIT KITLG KLF13 KLF15 KLF4 KMT5A KPNA3 KRAS KRT19 LAMC1 LAMTOR3 LAMTOR5 LARP4 LASP1 LIN7C LIPA LOXL2 LRIG3 LRP1 LRRC8A LRRC8C MAFB MAN1A1 MAP2K1 MAP2K4 MAP2K7 MAP3K12 MAPK11 MAPK3 MAPRE1 MAT2A MAX MAZ MBNL1 MCL1 MDH2 MECP2 MEF2A MEF2C MEF2D MEOX2 MET MGAT4A MIF MKNK1 MKNK2 MLF1 MMD MMP1 MMP13 MMP14 MMP3 MNT MRM1 MRPS24 MRPS33 MTMR12 MTOR MTPN MTRR MTX1 MYB MYBL2 MYC MYCN MYD88 MYLIP MYO10 NAA15 NAPG NASP NCAM1 NCOA3 NELFA NELFCD NETO2 NF2 NFATC1 NFATC2IP NFATC4 NFIA NHERF2 NID1 NID2 NIPAL2 NLK NOTCH1 NOTCH2 NOTCH3 NOTCH4 NPR3 NPTX1 NR1I2 NR4A2 NRAS NRP1 NT5C3A NT5DC1 NT5E NUCB1 NUCLEOLIN NUFIP2 OAT ODC1 OGT OMA1 OSBPL2 OSBPL7 OSBPL8 OSMR P3H1 P4HA2 PAFAH1B2 PALM PANX1 PDCD4 PDCD6IP PDGFA PDGFB PDLIM7 PDPK1 PEX11B PEX7 PGM1 PGRMC1 PHB1 PHKB PHLDB2 PICALM PIK3C2A PIK3R1 PIK3R3 PITX2 PKD2 PKM PLAG1 PLAU PLEC PLEKHB2 PLEKHG2 PLOD2 PNN POGK POLA2 POLD2 POLR2C POLR2K PPARA PPARG PPIB PPIC PPM1D PPM1F PPP1R7 PPP2R2A PPP3CA PPP3R1 PRDM1 PREX1 PRIM1 PRRC2A PTBP1 PTBP2 PTEN PTGFRN PTGS2 PTPN1 PTPN12 PTRH1 PURA PWP1 PWWP2A PXDN PXN PXYLP1 RAB11FIP1 RAB1B RAB21 RAB27B RABL2A RABL6 RAC1 RAD23B RAF1 RAP1A RARS1 RB1 RB1CC1 RBL2 RECK RERE RFFL RHOA RHOB RHOT1 RPP38 RPS6KA5 RPTOR RTN4 RUNX1 RUNX2 RXRA S100A9 S1PR1 SCD SCYL1 SDC4 SDHD SEC23A SERBP1 SERP1 SERPINB5 SERPINE2 SGPL1 SH3BGRL3 SH3BP4 SH3PXD2B SHOC2 SHROOM2 SIRT1 SKAP2 SLC12A2 SLC12A4 SLC16A3 SLC16A9 SLC25A24 SLC35A1 SLC35A4 SLC38A2 SLC38A5 SLC3A2 SLC4A7 SLC7A1 SLC7A11 SMAD1 SMAD3 SMAD4 SMAD5 SMC1A SMO SMOX SNAP23 SNX6 SOD2 SOX6 SP1 SPARC SPI1 SPRYD4 SPTLC1 SQSTM1 SRF SRM SRSF10 SRSF9 SRXN1 STAT3 STAT5B STC1 STK3 STRN STX7 SUFU SYNE1 SYPL1 SYT4 TAC1 TAGLN TAGLN2 TBK1 TBX19 TBX21 TCL1A TET1 TGFB2 TGFB3 TGFBR1 TGFBR2 TGM2 THBS1 THEM4 THRB TIA1 TIMP3 TLCD3A TLR3 TLR4 TLR7 TMED10 TMED2 TMED7 TMEM109 TMEM43 TMEM59 TNF TNFAIP2 TNFAIP3 TNRC6A TOR2A TP53 TP63 TPD52L2 TPI1 TPM3 TPPP3 TRAPPC3 TRIB1 TRIM63 TRIM9 TRMT1 TRMT13 TRPS1 TRPV6 TSPAN4 TSPAN8 TUBA1A TUSC2 TWIST1 TXN2 UBAP2 UBE2I UBE4A UCP2 UGDH UGP2 UGT2B17 UHMK1 UTRN VCAN VEGFA VIM VPS39 VTI1B WDR11 WDR37 WDR44 WEE1 WIPF1 WNT1 WNT3A WNT5A WT1 XPO6 YAP1 YIF1B YWHAQ YY1 ZBTB10 ZBTB7A ZEB1 ZEB2 ZFP36L1 ZFPM2 ZYX
